Paper: PMC12401338
Source: Rummagene, which extracts columns of genes from supplementary tables. Genes are given as human symbols even where the study used another organism, and not in the table's order.

Column: medi-104-e44154.nxml-Table_1-Gene
Genes (8): ACE, ACE2, CASP3, CTSB, CTSS, NOS3, PTGS2, XIAP
